Paper: PMC4961362
Gene lists read by software from the paper's tables and supplementary files (Rummagene). Names were converted to human gene symbols, whatever the organism studied; row order is not kept.

Column: pone.0159719.s004.xlsx-Table_E-Unnamed_1
Caption: GO terms and expressing with above 1.5-fold change in two groups are listed in **S4 File**  Table A. A total of 124 DEGs participated in immune system process on the basis of GO term. Table B. A total of 74 DEGs participated in defense response on the basis of GO term. Table C. A total of 30 DEGs participated in immune response on the basis of GO term. Table D. A total of 22 DEGs participated in inflammatory response on the basis of GO term. Table E. List of genes participated in immune, inflammation and defense and expressed with above 1.5-fold change in two groups.(XLSX)  Click here for additional data file
Genes (31): ACKR1, ALOX15, ANGPT1, C6, C7, CCL19, CCL22, CCL5, CD4, CXCL13, FCGR2C, FOS, FOXJ1, IDO1, IFI44L, IL12B, IL7R, IRF4, ITIH4, KIT, PDCD1LG2, PGLYRP2, RGS1, S1PR4, SERPINA1, SLAMF1, SLAMF7, SSTR1, TNFRSF13B, ULBP3, ZBTB16
